Gene lists read by software from the paper's tables and supplementary files (Rummagene). Names were converted to human gene symbols, whatever the organism studied; row order is not kept.

Genes (2381): ABCA1, ABCA12, ABCA2, ABCA7, ABCA8, ABCB1, ABCB11, ABCB4, ABCC1, ABCC2, ABCC8, ABCE1, ABCG2, ABHD14A, ABHD14B, ABLIM2, ABTB3, ACACB, ACAP1, ACAP3, ACKR3, ACO1, ACOD1, ACP3, ACP6, ACSL1, ACSM6, ACSS3, ACTMAP, ACTN3, ADAM15, ADAM29, ADAM32, ADAMDEC1, ADAMTS10, ADAMTS12, ADAMTS13, ADAMTS16, ADAMTS17, ADAMTS18, ADAMTS6, ADAMTSL2, ADAMTSL4, ADCY2, ADCY4, ADCY7, ADCY9, ADGB, ADGRA2, ADGRA3, ADGRF5, ADGRL1, ADGRL2, ADGRV1, ADH5, ADSL, ADSS2, AFAP1, AFF2, AFF4, AFM, AFMID, AGAP1, AGBL2, AGFG2, AGO1, AGO3, AGPS, AGT, AHCTF1, AHCYL1, AHNAK, AHNAK2, AHRR, AIRE, AKAP3, AKAP7, AKNA, AKT1S1, ALDH16A1, ALDH2, ALDH3B2, ALG1, ALG3, ALK, ALKBH7, ALS2CL, ALX4, AMER1, AMMECR1L, AMN1, AMPH, AMY2A, AMY2B, AMZ2, ANGPT1, ANK3, ANKDD1B, ANKFN1, ANKH, ANKHD1, ANKHD1-EIF4EBP3, ANKIB1, ANKRD12, ANKRD17, ANKRD26, ANKRD30A, ANKRD34A, ANKRD52, ANKRD55, ANKRD62, ANKS1B, ANO2, ANO5, ANP32B, ANTXRL, ANXA7, AOAH, AOPEP, AP1G1, AP1G2, AP4S1, API5, APLP2, APOB, APOBEC3F, APPL2, AQP7, AQR, ARAF, ARAP3, ARCN1, ARFGEF1, ARFGEF3, ARHGAP15, ARHGAP21, ARHGAP22, ARHGAP25, ARHGAP26, ARHGAP27, ARHGAP31, ARHGEF10, ARHGEF11, ARHGEF19, ARHGEF26, ARHGEF28, ARHGEF37, ARHGEF6, ARID4B, ARMC10, ARMC12, ARMC2, ARMC5, ARMH4, ARRB1, ARSF, ASB5, ASH1L, ASNSD1, ASPG, ASPH, ASPM, ASTN2, ASXL1, ASZ1, ATAD2, ATAD2B, ATAD3C, ATAD5, ATG14, ATG3, ATIC, ATM, ATOSA, ATP10A, ATP11B, ATP13A2, ATP13A4, ATP2A3, ATP2C1, ATP2C2, ATP4A, ATP5MC2, ATP6V0A1, ATP6V0A2, ATP6V0D2, ATP6V1C1, ATP6V1C2, ATP6V1D, ATP8A1, ATP8B1, ATP9A, ATR, ATRX, ATXN2, ATXN7, AVIL, AXDND1, AZIN2, B3GALNT1, B3GAT3, B4GALNT3, B4GALT2, B4GALT3, B4GALT6, BACC1, BAG3, BAG5, BAIAP3, BANK1, BAZ1A, BAZ2B, BCAR1, BCAS1, BCAT1, BCORL1, BCR, BDP1, BEND3, BICC1, BIRC6, BIVM, BIVM-ERCC5, BLOC1S2, BLOC1S6, BLTP1, BMP2K, BNIPL, BOLA1, BOP1, BPIFA3, BPTF, BRAP, BRAT1, BRCA2, BRINP1, BRINP2, BROX, BRPF1, BRPF3, BSG, BSN, BTAF1, BUB3, BUD13, BYSL, C10orf88, C15orf40, C19orf47, C19orf73, C1RL, C1orf94, C2CD2, C2CD3, C6orf62, C7, C8A, C9orf152, CAB39L, CABIN1, CABYR, CACNA1A, CACNA1C, CACNA1D, CACNA1E, CACNA1S, CACNA2D1, CACNG4, CACTIN, CADPS2, CALB2, CALM3, CALR3, CAMTA2, CAND1, CANT1, CAPN13, CAPS2, CAPZA1, CARD10, CARM1, CARMIL1, CASP10, CAT, CATSPERD, CATSPERT, CBARP, CBLN4, CBX2, CC2D1B, CCAR1, CCDC112, CCDC138, CCDC15, CCDC169, CCDC169-SOHLH2, CCDC174, CCDC18, CCDC180, CCDC190, CCDC30, CCDC38, CCDC40, CCDC57, CCDC61, CCDC62, CCDC88C, CCL11, CCL19, CCL3L1, CCL3L3, CCN1, CCNC, CCNF, CCNT1, CCNY, CCR6, CCRL2, CCT2, CCT4, CCT8, CD101, CD109, CD37, CD86, CD99L2, CDC23, CDC27, CDC40, CDC42BPA, CDC42BPB, CDC6, CDC73, CDCP1, CDH13, CDH23, CDH24, CDH5, CDHR1, CDHR4, CDK2AP1, CDK4, CDK5, CDKAL1, CDKL5, CDT1, CEACAM16, CEACAM19, CEBPG, CEBPZ, CELSR1, CENPE, CENPF, CENPN, CENPU, CEP112, CEP120, CEP170, CEP192, CEP250, CEP290, CEP295, CEP350, CEP43, CEP63, CEP70, CEP78, CEP83, CEP85L, CEP89, CEP95, CEP97, CERS6, CES4A, CFAP20DC, CFAP251, CFAP44, CFAP47, CFAP54, CFAP61, CFAP70, CFAP74, CFAP91, CFH, CFHR1, CGN, CHD1, CHD3, CHD5, CHD9, CHEK2, CHN1, CHODL, CHST2, CHST6, CHURC1, CHURC1-FNTB, CIB2, CIDEA, CILP2, CIMIP2A, CIRBP, CIROZ, CKMT2, CLASP2, CLCA1, CLCA2, CLCN1, CLCN6, CLDN20, CLDN8, CLEC12A, CLEC16A, CLEC4G, CLIC3, CLIP1, CLNK, CLRN1, CLUH, CLUL1, CLYBL, CMBL, CMSS1, CMTM2, CNBD2, CNDP2, CNGA1, CNGA2, CNGB1, CNGB3, CNKSR2, CNN1, CNN2, CNNM2, CNOT9, CNTD1, CNTN1, CNTNAP1, CNTNAP3B, CNTNAP4, CNTRL, COASY, COBL, COL11A1, COL11A2, COL13A1, COL14A1, COL16A1, COL1A1, COL24A1, COL3A1, COL4A2, COL4A3, COL4A6, COL5A2, COL5A3, COL6A3, COL6A6, COL7A1, COL9A2, COMMD7, COPG1, COPS4, COQ5, CORO7, CORO7-PAM16, CPA2, CPAP, CPB2, CPD, CPEB4, CPLANE1, CPNE6, CPOX, CPS1, CPT1C, CPXM2, CR1, CR2, CRB1, CREBBP, CREBRF, CREM, CRIM1, CRLF3, CRMP1, CRNKL1, CROT, CRTC2, CSDE1, CSE1L, CSMD3, CSNK2A2, CSPG4, CSPP1, CST6, CSTF2T, CTBP2, CTCFL, CTIF, CTNNA2, CTNND2, CTR9, CTSL, CTTNBP2, CUBN, CUL4B, CUL7, CWC22, CXCL12, CXXC5, CXorf58, CYFIP1, CYLD, CYP20A1, CYP26A1, CYP2D6, CYP3A5, CYP3A7, CYP3A7-CYP3A51P, CYP4V2, CYSRT1, CYTH1, CYTH4, D2HGDH, DAB2IP, DAG1, DALRD3, DAZL, DBF4, DBF4B, DBT, DCAF6, DCAF8, DCP1A, DCP1B, DCT, DCX, DDAH1, DDOST, DDX10, DDX39B, DDX54, DDX55, DEDD, DEFB125, DEGS1, DENND1A, DENND2C, DENND4A, DEPDC1, DEPDC5, DERA, DGAT2, DGKB, DGKH, DGKK, DHODH, DHRS7, DHRS7B, DHRS7C, DHTKD1, DHX29, DHX36, DHX57, DHX58, DHX8, DIDO1, DIP2B, DIP2C, DISP2, DISP3, DLAT, DLGAP5, DMAC2L, DMC1, DMD, DMXL2, DNAAF1, DNAH10, DNAH11, DNAH14, DNAH17, DNAH2, DNAH3, DNAH5, DNAH7, DNAH8, DNAH9, DNAI1, DNAI4, DNAJA4, DNAJB4, DNAJC13, DNAJC14, DNAJC16, DNAJC18, DNAJC3, DNASE1L1, DNASE2B, DNM2, DNMBP, DOCK1, DOCK11, DOCK7, DOCK8, DOCK9, DOK3, DOP1B, DPP10, DPYD, DPYSL2, DQX1, DRC3, DRC9, DSC1, DSC2, DSCAM, DSCAML1, DSG1, DSG2, DSP, DST, DTL, DTNBP1, DUOX2, DUSP19, DUSP28, DVL1, DYDC1, DYDC2, DYNC1H1, DYNC1LI2, DYRK1A, DYRK4, DZIP1, DZIP3, E2F4, EAPP, EBF1, ECE1, ECPAS, ECT2L, EDAR, EDC3, EDNRA, EEA1, EEF1AKMT1, EFNA5, EFR3A, EFS, EFTUD2, EGFR, EGR1, EGR3, EHD1, EHMT2, EIF2AK2, EIF2AK3, EIF3A, EIF3M, EIF4A3, EIF4EBP2, EIF4G1, EIF5A2, EIF6, ELAC2, ELN, ELOA2, ELOVL1, ELP1, ELP2, ELP5, EMC7, EMC9, EME1, EME2, EMILIN2, EML5, EMSY, ENAH, ENPEP, EP400, EPAS1, EPB41L4B, EPCAM, EPDR1, EPHA10, EPHB1, EPHB6, EPPK1, ERCC6, ERGIC2, ERI1, ERICH3, ERLIN2, ERN1, ERO1B, ERP44, ESPL1, ESX1, EVC2, EVI5, EXD3, EXOSC10, EXOSC2, EYS, EZH2, F11, F9, FAH, FAM124B, FAM13B, FAM161B, FAM170B, FAM171B, FAM221B, FAM50B, FANCC, FANCG, FAP, FARP1, FAT1, FAT3, FBN2, FBN3, FBRS, FBXO15, FBXO16, FBXO34, FBXO6, FBXW10, FBXW9, FCGR2A, FCGRT, FCHO1, FCHO2, FCHSD2, FCRL3, FDFT1, FER, FERMT2, FGD1, FGD3, FGF8, FGF9, FHIP2A, FHIP2B, FIG4, FIGN, FIGNL1, FKBP2, FKTN, FLG2, FLNC, FLOT2, FLRT1, FLT3, FLVCR1, FMN1, FMN2, FMR1, FN1, FNDC3A, FNDC3B, FNIP1, FOLH1, FOSL2, FOXA3, FOXJ2, FOXK1, FOXK2, FOXL2, FOXN1, FOXO3, FOXP2, FPGT-TNNI3K, FRA10AC1, FRAS1, FREM1, FREM2, FREM3, FRMD3, FRMD7, FRMPD1, FRMPD2, FRMPD3, FRY, FRYL, FSD1, FSD1L, FSHR, FSIP1, FSIP2, FSTL4, FTSJ3, FUBP3, FUT8, FXR2, FYB1, GABPA, GABRQ, GALM, GALNT10, GALNT11, GALNT8, GALNTL5, GAPVD1, GAREM2, GARIN5B, GARNL3, GAS2L3, GATA1, GATAD2A, GBF1, GBX1, GCA, GCN1, GCOM1, GDAP1, GDF10, GDF3, GDF5, GDI1, GEMIN4, GFRA2, GFRAL, GGCX, GGNBP2, GGT7, GHDC, GINS1, GIPC3, GJA1, GKAP1, GLI3, GLYCTK, GMPPB, GMPS, GNAO1, GNB1, GNL3L, GNLY, GNPTAB, GOLGA3, GOLGA5, GOLGA8H, GOLGB1, GOLM1, GORASP2, GOSR2, GOT1L1, GPAA1, GPC3, GPC5, GPD1L, GPI, GPR155, GPR162, GPR34, GPR39, GPR50, GPR61, GPRIN3, GPS1, GPSM2, GREB1, GRHL1, GRHL2, GRIA4, GRID2, GRIK1, GRIK2, GRIN1, GRIN2C, GRIN3B, GRK2, GRM4, GRM8, GSPT1, GSTCD, GTF2I, GTPBP10, GUCA2B, GUF1, GYPB, GZMM, H2BC11, H6PD, HACL1, HAPLN3, HAPSTR1, HAUS3, HAVCR1, HCRTR1, HCRTR2, HDAC8, HEATR1, HEATR6, HELZ2, HEPACAM2, HEPHL1, HERC1, HERC2, HERC6, HGD, HGH1, HHLA1, HHLA2, HIF1A, HIPK4, HIVEP1, HIVEP2, HK2, HKDC1, HLA-F, HLTF, HMCN1, HMGXB4, HNRNPA1L2, HNRNPH1, HOMER1, HOOK1, HOOK2, HOXA10, HOXA5, HOXB5, HOXC10, HOXC9, HOXD1, HPGD, HPS6, HPSE, HS3ST4, HSD17B12, HSD17B8, HSP90B1, HSPA4, HSPA5, HSPA6, HSPH1, HYKK, HYPK, IAPP, IARS2, ICAM3, IDH3A, IDO2, IFNA21, IFNGR1, IFT172, IFT54, IFT57, IFT70A, IFT74, IFT80, IGF2BP1, IGF2R, IGFBP1, IGFBP6, IGFN1, IKBKE, IKZF1, IKZF5, IL10RA, IL13RA2, IL17B, IL1R1, IL2RA, IL37, IL5RA, IL6R, ILF3, INAVA, INHBA, INPP4B, INPP5B, INPP5K, INSC, INSRR, INTS10, INTS14, INTS7, IPO11, IPO13, IQGAP3, IQSEC1, IRAK2, IST1, ISY1, ISY1-RAB43, ISYNA1, ITFG2, ITGA4, ITGA8, ITGAE, ITGAV, ITGB4, ITIH1, ITSN1, IVL, IZUMO1, IZUMO4, JAG1, JAK1, JAKMIP1, JAM2, JAM3, JARID2, JCAD, JCHAIN, JMJD1C, JMY, JPT1, KALRN, KANSL1L, KAT2B, KAT6A, KAT6B, KATNAL1, KBTBD2, KBTBD7, KCNAB1, KCNAB2, KCND3, KCNG1, KCNH3, KCNH5, KCNH7, KCNJ10, KCNK10, KCNK3, KCNT2, KCNU1, KCTD19, KDM1B, KDM2A, KDM4C, KDM5B, KDM6B, KDM7A, KDR, KEL, KIAA0319, KIAA0586, KIAA1217, KIAA2013, KIDINS220, KIF11, KIF13B, KIF15, KIF18B, KIF1A, KIF20B, KIF21A, KIF21B, KIF24, KIF3A, KIF3C, KIF5B, KIR2DS1, KIR2DS2, KIR2DS3, KIR2DS4, KIR2DS5, KIT, KITLG, KLB, KLC2, KLHDC7A, KLHL1, KLHL17, KLHL29, KLHL31, KLHL32, KLHL4, KLHL5, KLHL7, KLK1, KLK12, KLK3, KLK4, KMT2D, KMT2E, KMT5A, KMT5B, KNL1, KNSTRN, KNTC1, KPNA5, KPNA6, KREMEN1, KRT17, KRT24, KRT5, KRT76, KRTAP10-12, KRTAP10-6, KRTAP3-1, KRTAP4-12, KRTAP4-2, KSR1, L2HGDH, L3MBTL4, LALBA, LAMA2, LAMA3, LAMA4, LAMB2, LAMB3, LAMP2, LANCL1, LAP3, LARS1, LATS2, LCE2C, LCLAT1, LCNL1, LCP2, LDHAL6B, LDHC, LDLR, LDLRAD2, LDLRAD4, LETMD1, LGALS8, LGR5, LHCGR, LIG4, LIN28B, LIN7A, LINGO4, LIPF, LMAN2, LMNB1, LMOD2, LMTK2, LONP1, LPAR1, LPAR2, LRBA, LRFN5, LRGUK, LRP12, LRP2, LRP3, LRP5, LRP6, LRP8, LRPPRC, LRRC14, LRRC19, LRRC23, LRRC24, LRRC25, LRRC36, LRRC39, LRRC49, LRRC56, LRRC8D, LRRFIP1, LRRIQ1, LRRK2, LRRN1, LSG1, LTBP1, LTBP3, LTF, LUC7L, LUC7L2, LUC7L3, LYN, LYSMD3, LYST, LZTR1, MACC1, MACF1, MAD1L1, MAEL, MAGEA1, MAGEA4, MAGEL2, MAGI1, MALRD1, MAML3, MAN1A1, MAN2A1, MANSC4, MAOB, MAP2, MAP2K7, MAP4K4, MAPK10, MAPT, MARCKS, MARK1, MARK2, MAST2, MAST3, MAST4, MATN3, MATN4, MAZ, MBIP, MBNL1, MCCC2, MCF2L, MCPH1, MCTP1, MDGA1, MDM4, MECOM, MED12L, MED13, MED13L, MED21, MED23, MEF2A, MELTF, METTL1, METTL21A, METTL25, MGA, MIB1, MIER1, MIER2, MIGA1, MIPEP, MITF, MKLN1, MKNK1, MLF1, MLLT10, MLLT11, MLXIPL, MMP24, MMP28, MOGS, MON2, MORC1, MORC4, MPDZ, MPHOSPH10, MPHOSPH9, MPP4, MRGBP, MRGPRX3, MROH5, MRPL20, MRPL50, MRPS15, MRPS5, MS4A2, MSH3, MSH5, MSR1, MSRA, MT-ND6, MT1A, MTA1, MTA2, MTBP, MTCL2, MTDH, MTFP1, MTFR2, MTG1, MTO1, MTOR, MTPAP, MTREX, MTX2, MUC15, MUC16, MUC17, MUC19, MUC21, MUC3A, MUC4, MYBL1, MYBL2, MYBPC1, MYCBP2, MYH11, MYH14, MYH7B, MYH8, MYO10, MYO16, MYO1F, MYO5A, MYO5B, MYO5C, MYO6, MYO9A, MYRF, MYRFL, MYT1, N4BP2, NAA16, NAALADL1, NACC2, NALCN, NALF1, NAV1, NAV3, NBEA, NBPF15, NCAPD3, NCKAP1, NCKAP5L, NCKIPSD, NCOA2, NCOA3, NCOR2, NDC1, NDE1, NDEL1, NEB, NEFH, NEFL, NEK10, NELFCD, NEMF, NEMP1, NEUROD2, NF1, NFASC, NFATC1, NFRKB, NGLY1, NHEJ1, NHSL1, NICN1, NIN, NIPBL, NIPSNAP2, NLGN1, NLGN3, NLGN4X, NLRP12, NLRP3, NLRP9, NME8, NMNAT2, NMT2, NNT, NOD2, NOM1, NOP14, NOS1, NOTCH1, NOTCH2, NPAP1, NPBWR1, NPEPL1, NPFFR2, NPHP3, NPHS1, NPL, NPRL2, NPVF, NR0B1, NR2C1, NR3C1, NRCAM, NREP, NRF1, NRG4, NRIP3, NRP1, NRP2, NRXN2, NSMCE2, NT5C1B, NT5C1B-RDH14, NT5C3A, NT5E, NTMT2, NTN3, NTRK3, NUAK1, NUCB2, NUDCD3, NUDT12, NUGGC, NUMB, NUP214, NUP54, NUP85, NWD1, OAS3, ODAD4, ODF2, ODF2L, ODR4, OLA1, OR10AG1, OR10H3, OR10K1, OR13H1, OR1L1, OR2D3, OR2L8, OR2M2, OR2T33, OR4A5, OR4C3, OR4E2, OR4F15, OR52I2, OR5B17, OR5B2, OR6C6, OR6C68, OR6C74, OR6F1, OR8K5, OR9K2, OSBPL10, OSBPL1A, OSBPL3, OSBPL8, OSGIN1, OSTCP2, OTOF, OTOG, OTOP2, OVCH1, OXCT1, P2RX1, P2RX4, P2RY1, P2RY12, P2RY2, P3H2, PABPC4, PADI3, PAH, PALB2, PALM, PAMR1, PANK2, PANX2, PANX3, PAPPA, PARD6G, PARG, PARL, PARN, PARP6, PARP8, PASK, PATL1, PAX3, PAX6, PAXBP1, PBLD, PBXIP1, PCBD2, PCCA, PCCB, PCDH15, PCDH20, PCDHA4, PCDHA9, PCDHB1, PCDHB10, PCDHB11, PCDHB2, PCDHGA9, PCDHGB4, PCDHGB5, PCLO, PCM1, PCMTD1, PCNX2, PCNX4, PCSK6, PCYOX1, PDE11A, PDE3A, PDE4D, PDE7B, PDE8A, PDE8B, PDIA4, PDLIM2, PDLIM5, PDRG1, PDS5B, PDX1, PDXDC1, PDZD2, PDZD8, PEAK1, PELI1, PER2, PEX6, PEX7, PFKM, PGD, PGM5, PGR, PHF10, PHF12, PHF13, PHF14, PHF20, PHF3, PHF6, PHKA1, PHKB, PHLDB1, PHLPP1, PHTF1, PHYKPL, PI4K2A, PIEZO2, PIGA, PIGN, PIGT, PIGX, PIH1D1, PIK3C3, PIK3CA, PIK3R1, PIKFYVE, PIP4K2C, PIP5K1C, PITPNM2, PIWIL1, PIWIL2, PIWIL4, PKDREJ, PKHD1, PKHD1L1, PKN3, PKP2, PLA1A, PLA2G15, PLA2R1, PLAGL2, PLCB2, PLCB4, PLCD3, PLCE1, PLCH2, PLD5, PLEC, PLEKHA6, PLEKHG3, PLEKHO1, PLK3, PLOD1, PLPP2, PLRG1, PLS1, PLTP, PLXDC2, PLXNA1, PLXNA3, PLXNA4, PLXNB1, PLXND1, PMEL, PMS1, PNPLA7, PNPT1, POF1B, POFUT2, POGZ, POLD1, POLD3, POLE, POLG, POLH, POLQ, POLR2M, POLR3B, POLR3D, POLRMT, POMT2, POT1, POTEF, POU1F1, POU3F3, PPIL4, PPM1K, PPP1R10, PPP1R12A, PPP1R15A, PPP1R15B, PPP1R16B, PPP1R42, PPP2CB, PPP2R2B, PPP2R3C, PPP2R5A, PPP4R3B, PPP4R4, PPP6R2, PPP6R3, PPRC1, PRAMEF10, PRCC, PRDM10, PRDM15, PRDM16, PRDM4, PRDM5, PRDM8, PRG4, PRKAA2, PRKACA, PRKAG3, PRKAR2A, PRKDC, PRKG1, PRMT3, PRMT5, PROS1, PROX1, PROX2, PRP4K, PRPF38A, PRPF39, PRPF40A, PRPH2, PRR30, PRR35, PRRC2C, PRRG4, PRSS48, PRUNE2, PRX, PSD, PSIP1, PSMA1, PSME3, PSME4, PSMG3, PTBP2, PTBP3, PTER, PTGR1, PTGS2, PTHLH, PTK2, PTK6, PTK7, PTPA, PTPN11, PTPN12, PTPN2, PTPN21, PTPN22, PTPN23, PTPN7, PTPRA, PTPRB, PTPRD, PTPRG, PTPRK, PTPRM, PTPRN, PTPRN2, PTPRZ1, PTRHD1, PUS7, PXDNL, PYCR2, PYGO1, QPRT, R3HDM2, RAB19, RAB28, RAB34, RAB37, RAB3GAP2, RABGAP1, RABL2B, RACK1, RAD17, RAD21, RAD23B, RAD51AP2, RAD54L, RAF1, RAI1, RAI14, RANBP17, RANBP6, RANBP9, RAP1A, RAP1B, RARS1, RASA3, RASAL2, RASD2, RASGRF2, RASSF4, RBAK, RBAK-RBAKDN, RBBP5, RBBP8NL, RBL2, RBM11, RBM27, RBM33, RBM6, RBMX, RBPMS, RC3H1, RCAN1, RCC1, RCOR1, REEP4, RELCH, RELN, REM1, REN, RERE, RESF1, RETSAT, RFC4, RFTN1, RGL3, RGN, RGP1, RGS1, RGS13, RGS4, RGS7, RGS7BP, RGSL1, RHOA, RHOBTB1, RHOG, RHOT1, RHPN1, RIC8B, RICTOR, RIMS1, RIMS2, RIN3, RIPK3, RIT2, RITA1, RLIG1, RMC1, RMND5B, RNASEK, RNF103, RNF103-CHMP3, RNF123, RNF145, RNF157, RNF167, RNF207, RNF213, RNF220, RNF38, RNPEP, ROBO1, ROBO3, ROCK1, ROCK2, RORB, ROS1, RP1, RP1L1, RPAP3, RPE65, RPGRIP1, RPL13A, RPL19, RPL21, RPL23, RPL3L, RPL4, RPP30, RPRD1A, RPS11, RPS14, RPS24, RPS29, RPS6KA5, RPS6KC1, RRAD, RRAS, RRM1, RRN3, RS1, RSPRY1, RSRC2, RTKN, RTN4RL2, RTTN, RUFY3, RUNDC3B, RUNX2, RUSC2, RXFP2, RXFP4, RXRA, RYK, RYR1, RYR2, SAAL1, SAFB, SAMD4A, SAMD8, SAMD9, SAMTOR, SAP30, SARDH, SART1, SATB2, SCAMP1, SCAMP3, SCAND3, SCAPER, SCFD1, SCLT1, SCN1A, SCN3A, SCN8A, SCP2, SCRN3, SCYL1, SDC4, SDCCAG8, SDR16C5, SDSL, SEC13, SEC14L1, SEC16B, SEC23IP, SELE, SEMA3A, SEMA3C, SEMA3D, SEMA4B, SEMA6A, SENP2, SENP8, SEPSECS, SERBP1, SERPINB1, SERPINB5, SERPINE1, SERPINE2, SERPINH1, SETD1A, SETD2, SETD4, SETD5, SEZ6, SEZ6L, SEZ6L2, SF3B2, SFMBT1, SFRP4, SGSM1, SH2B3, SH2D3A, SH3GL2, SH3RF1, SH3TC1, SH3TC2, SHANK3, SHCBP1L, SHOC1, SHROOM2, SHROOM4, SHTN1, SI, SIDT2, SIGLEC9, SIN3B, SIT1, SLC12A4, SLC12A8, SLC13A1, SLC17A3, SLC17A6, SLC18A3, SLC1A2, SLC1A3, SLC22A11, SLC22A4, SLC23A3, SLC24A1, SLC25A13, SLC25A21, SLC25A22, SLC25A38, SLC26A6, SLC26A8, SLC27A6, SLC28A1, SLC29A2, SLC29A4, SLC2A1, SLC2A10, SLC2A2, SLC2A6, SLC33A2, SLC35B1, SLC35F1, SLC35F5, SLC37A4, SLC38A10, SLC38A12, SLC38A2, SLC39A5, SLC44A2, SLC44A3, SLC44A5, SLC45A4, SLC46A3, SLC4A10, SLC4A1AP, SLC4A4, SLC4A7, SLC4A8, SLC52A1, SLC52A2, SLC52A3, SLC5A9, SLC60A2, SLC6A12, SLC6A9, SLCO3A1, SLCO4C1, SLCO5A1, SLCO6A1, SLF2, SLIT3, SLITRK3, SLK, SLMAP, SMARCA5, SMARCC1, SMC5, SMG1, SMOC1, SMOC2, SMYD4, SNIP1, SNTG2, SNX14, SNX17, SNX25, SNX29, SNX31, SORCS1, SORCS3, SORL1, SOS1, SOS2, SOX13, SOX21, SOX5, SOX6, SP110, SP140L, SPAG16, SPAG8, SPATA16, SPATA20, SPATA25, SPATA6, SPATA7, SPECC1, SPEF2, SPG11, SPICE1, SPIDR, SPNS3, SPOCK2, SPRY1, SPSB3, SPTA1, SPTAN1, SPTB, SPTBN5, SREBF1, SREK1, SRGAP2, SRP54, SRPX, SRRM4, SSC5D, SSH2, SSTR4, SSU72, ST6GALNAC5, ST8SIA2, STAB1, STAG1, STARD3, STAT2, STC2, STK31, STON1, STON1-GTF2A1L, STRADB, STRIP1, STS, STT3B, STX4, SUCO, SUDS3, SUGP1, SULT1A2, SUMF1, SUPT7L, SURF4, SUZ12, SYCP2, SYN2, SYNC, SYNE1, SYNE2, SYNE3, SYNPO2, SYNPO2L, SYNPR, SYNRG, SYPL2, SYS1, SYT10, SYT6, SYTL2, TAB2, TACC2, TADA2A, TAF15, TAF3, TAGLN, TANC1, TAOK1, TAP2, TAPT1, TARBP1, TAS2R14, TAS2R20, TAS2R45, TAS2R60, TASOR2, TBATA, TBC1D10B, TBC1D2, TBC1D22A, TBC1D23, TBC1D25, TBC1D26, TBC1D5, TBCD, TBCK, TBK1, TCAIM, TCF25, TCF4, TCHH, TCHHL1, TDRD3, TDRD5, TDRD9, TEAD1, TECRL, TELO2, TENM3, TENM4, TESK2, TET3, TEX14, TF, TFAP2B, TFB1M, TFG, TGFBR1, TGFBR3, TGM1, TGM3, TGM6, THADA, THRAP3, THSD1, THSD7A, TIE1, TIMM17A, TIMP2, TIPARP, TIPE3, TJP3, TKT, TLCD1, TLE4, TLL1, TLL2, TLN1, TLN2, TM6SF2, TM9SF2, TMC7, TMEM117, TMEM132E, TMEM138, TMEM150A, TMEM156, TMEM163, TMEM176B, TMEM183A, TMEM204, TMEM254, TMEM26, TMEM38B, TMEM39B, TMEM53, TMEM63A, TMEM64, TMEM94, TMF1, TMPPE, TMPRSS11E, TMPRSS11F, TMPRSS6, TMPRSS7, TMTC2, TMX3, TNFAIP3, TNFAIP6, TNFRSF10C, TNFRSF10D, TNFRSF19, TNFSF18, TNKS2, TNNI3K, TNXB, TOGARAM1, TOP1, TOP2A, TOP2B, TOPBP1, TOR1AIP1, TOR1B, TP53INP1, TPH1, TPP2, TPR, TPRG1, TRAF3IP3, TRAK2, TRAPPC11, TRAPPC13, TRAPPC8, TRIM2, TRIM21, TRIM24, TRIM28, TRIM36, TRIM37, TRIM46, TRIM5, TRIM51, TRIM66, TRIM9, TRIO, TRPC1, TRPM3, TRPM7, TRRAP, TSHR, TSHZ2, TSPEAR, TSR3, TSSK3, TTC19, TTC21A, TTC21B, TTC27, TTC3, TTC8, TTF1, TTK, TTN, TUBB3, TUBD1, TUBE1, TUBGCP5, TUT4, TVP23C, TVP23C-CDRT4, TXNDC11, TXNRD1, TYW1B, TYW5, UACA, UAP1, UBAC2, UBE2D1, UBE2E1, UBE2J2, UBE2O, UBE2Q2, UBE2Z, UBE3C, UBR3, UBR5, UBXN8, UFL1, UFSP2, UGT2B17, UHRF2, UIMC1, UMOD, UMPS, UNC13C, UNC79, UNC80, UNK, UPF3A, URB1, URB2, UROD, USF3, USH2A, USHBP1, USP1, USP14, USP2, USP22, USP25, USP28, USP34, USP37, USP38, USP40, USP47, USP7, USP9X, USPL1, UTP20, UVSSA, VAC14, VAMP8, VARS2, VAV2, VCL, VKORC1L1, VMO1, VMP1, VN1R2, VNN1, VNN2, VPS13A, VPS13C, VPS13D, VPS18, VPS37D, VPS41, VPS4B, VPS50, VTA1, VWA8, VWCE, VWDE, VWF, WASL, WBP11, WDFY3, WDR11, WDR18, WDR3, WDR38, WDR49, WDR7, WDR70, WDR72, WDR75, WDR77, WIPI1, WIPI2, WNK2, WNT5A, WRNIP1, WTAP, WWC2, WWC3, XPNPEP2, XPO1, XPO4, XPO7, XPOT, XRN1, XYLT2, YEATS2, YIF1A, YLPM1, YTHDC1, YTHDF1, ZAN, ZBBX, ZBTB38, ZBTB43, ZC3H18, ZC3H7A, ZC3HAV1, ZCWPW1, ZDHHC13, ZFC3H1, ZFP14, ZFP57, ZFYVE1, ZG16, ZGRF1, ZIC3, ZIM3, ZMAT1, ZMIZ1, ZMYM4, ZMYND11, ZMYND8, ZNF100, ZNF107, ZNF169, ZNF174, ZNF205, ZNF208, ZNF219, ZNF251, ZNF264, ZNF267, ZNF274, ZNF280D, ZNF282, ZNF283, ZNF287, ZNF354A, ZNF358, ZNF384, ZNF385C, ZNF398, ZNF420, ZNF425, ZNF468, ZNF479, ZNF496, ZNF497, ZNF516, ZNF518A, ZNF534, ZNF574, ZNF606, ZNF608, ZNF609, ZNF626, ZNF646, ZNF682, ZNF684, ZNF69, ZNF70, ZNF708, ZNF726, ZNF728, ZNF772, ZNF839, ZNF841, ZNF99, ZP2, ZP4, ZRANB3, ZRSR2, ZSCAN32, ZSCAN5A, ZSWIM5, ZSWIM8, ZYG11B
Column: 41467_2022_29655_MOESM5_ESM.xlsx-G-R1-Unnamed_45
Caption: of AKT1 results in a more dramatic reversion of resistance in M-R cells (Fig. **3**)  Supplementary Dataset 3

Paper: PMC9019088 (part 10 of 14)
